Gene lists read by software from the paper's tables and supplementary files (Rummagene). Names were converted to human gene symbols, whatever the organism studied; row order is not kept.

Genes (25): ARFGEF1, ARFGEF3, CEP192, CHGA, COLGALT1, DIDO1, EVI5, FAM13B, FBXL20, GLG1, KDM4B, MBP, MEI1, MTMR11, PDZD2, PHF20, QTMAN, RIN3, SH3BP2, SPACA7, SUMO3, TRMT44, WDR89, ZBTB46, ZC3H4
Column: gni-12-42-s001.pdf-1-ELN; gni-12-42-s003.pdf-0-ELN
Caption: Supplementary InformationIdentification of Ethnically Specific Genetic Variations in Pan-Asian Ethnos

Paper: PMC3990765
